Gene lists read by software from the paper's tables and supplementary files (Rummagene). Names were converted to human gene symbols, whatever the organism studied; row order is not kept.

Genes (31): ABCG5, ACOT12, ADH1A, ADH4, AFM, AGXT, AHSG, AKAIN1, AKR1C4, ALB, AMBP, ANGPTL3, ANO3, APCS, APOA2, APOA5, ATP6V1G2, AVP, BARHL1, BCAN, BRINP1, C11orf87, C1QL2, C1QL3, C2orf80, CA10, CABP1, CACNA1A, CACNG3, CACNG8, CAMK2A
Column: TRC2-11-e70152-s001.docx-1-Brain

Genes (47): APOC2, APOC4, APOF, APOH, ASGR1, ASGR2, BAAT, C8A, C8B, C8G, C9, CAMKV, CBLN1, CCK, CDH22, CENPVL1, CFHR1, CFHR2, CFHR3, CFHR4, CFHR5, CHN1, CNPY1, CNTNAP4, COLEC10, CRTAM, CSPG5, DIRAS2, DRD1, ELAVL3, EN2, ERMN, FAM131B, FAM163B, FBXL16, FGF3, FSTL5, GABBR2, GABRA1, GABRA3, GABRA6, GABRB2, GABRD, GABRG1, GAD2, GAP43, GFAP
Column: TRC2-11-e70152-s001.docx-1-

Genes (45): CPB2, CRP, CYP2A6, CYP2C8, CYP2E1, CYP8B1, F13B, F2, F7, F9, FGA, FGB, FGF21, GLRA2, GNG13, GPR101, GPR62, GPR88, GRIA4, GRIN1, GRM1, GRM3, GRM4, GSX1, HAPLN2, HCRT, HPCA, HRH3, HTR1A, HTR2C, HTR5A, IFNA8, KCNA1, KCNC1, KCND2, KCNJ9, KCNK4, KCNK9, KCNN1, KCNV1, KIF5A, KLHL1, LAMP5, LHX2, LINGO1
Column: TRC2-11-e70152-s001.docx-1-1

Genes (54): FGG, GC, GLYATL3, HAO1, HP, HPX, HRG, IGFBP1, INHBC, INHBE, ITIH1, ITIH2, ITIH4, LBP, LPA, LRTM2, MAP6D1, MAT1A, MCHR2, MEPE, MGAT5B, MLC1, MOBP, MOG, NCAN, NCDN, NEUROD1, NEUROD2, NEUROD6, NKX6-2, NMS, NPVF, NR2E1, NTSR2, OLIG2, OPALIN, OPCML, OR2M4, OR5J2, OTP, OTX2, OXT, PACSIN1, PAQR6, PAX6, PDYN, PLP1, POU3F4, PPFIA4, PSD2, PTPN5, PTPRT, RESP18, RIMS1
Column: TRC2-11-e70152-s001.docx-1-2

Genes (52): RPRML, SCN2A, SERPINA7, SERPINC1, SERPIND1, SLC10A1, SLC12A5, SLC13A5, SLC17A2, SLC17A7, SLC1A2, SLC24A2, SLC25A47, SLC39A12, SLC6A3, SLCO1A2, SLCO1B1, SLCO1B3, SNAP25, SNCB, SRRM4, STMN2, STMN4, STX1B, SYNDIG1L, SYNPR, SYT1, TAT, TBR1, TDO2, TFAP2D, TH, TLX3, TMEM151B, TMEM178A, TMEM235, TMEM278, TRIM67, TTC9B, UGT1A4, UGT2B10, UGT2B4, UNC13C, UNCX, UROC1, VSNL1, VSTM2A, ZIC1, ZIC2, ZIC3, ZIC4, ZP2
Column: TRC2-11-e70152-s001.docx-1-4

Paper: PMC12438960
